Paper: PMC8739494
Source: Rummagene, which extracts columns of genes from supplementary tables. Genes are given as human symbols even where the study used another organism, and not in the table's order.

Column: LSA-2021-01134_TableS2.xlsx-DAVID_Top5_susceptible-ENSEMBL_GENE_ID
Genes (631): ABCC6, ABCC9, ACOX3, ACSM2A, ACSM5, ACTR3B, ACY3, ADAMTS12, ADAMTS16, ADAMTS17, ADAMTSL1, ADGRA1, AGAP5, AGAP9, ALDH3B1, ALDH3B2, ALDH4A1, ALG10, ALK, AMY1A, AMY1B, AMY1C, AMY2A, AMY2B, ANAPC10, ANG, ANHX, ANKRD18B, ANKRD30B, ANKRD30BL, ANKRD36, ANKRD36C, ANO4, ANP32D, APMAP, ARHGAP10, ARHGAP24, ARHGAP27, ARHGEF16, ARHGEF35, ARHGEF38, ARL8A, ARLN, ARNT2, ATOSB, ATP6V1H, B3GAT2, B3GLCT, BANP, BEND4, BET1L, BFSP2, BMS1, BOLA2, BOLA2B, BRD9, BUB1, C10orf67, C11orf91, CABLES1, CACNA1C, CACNA2D3, CADPS, CARHSP1, CCDC146, CCDC33, CCDC60, CCDC86, CCL28, CD274, CD46, CD5, CD59, CD81, CDKN1C, CENPE, CEP162, CEP170, CEP72, CFC1, CFI, CHRFAM7A, CIMAP1A, CISD2, CKMT2, CMIP, CMYA5, CNTNAP3, CNTNAP3B, COL22A1, COL5A1, CPNE4, CR1L, CRB2, CROCC, CROT, CSNK1E, CST1, CST3, CST4, CST7, CTAGE6, CTSV, CUTA, CXCL13, CYP11A1, CYP3A4, CYP3A5, CYP3A7, CYP4A11, CYP4X1, CYP4Z1, DDT, DDTL, DDX11, DDX18, DDX51, DEFA5, DEFB103A, DEFB103B, DEFB104A, DEFB105A, DEFB106A, DEFB107A, DEFB108B, DEFB131A, DEFB4A, DEFB4B, DENND1A, DENND6B, DHRS4, DHRS4L2, DHRS9, DKK2, DLGAP3, DNMT3L, DOC2B, DPY19L2, DRD5, DSCAML1, DTX2, DUOX2, EGFR, EMB, ENTPD1, ENTPD6, EPHA6, ESM1, EVC2, F10, F7, FABP2, FAHD2B, FAM135B, FAM153A, FAM184A, FAM185A, FAM240C, FAM78B, FAM86B1, FAM86B2, FAM90A1, FBXL7, FBXO25, FBXO3, FBXW10B, FCGR1A, FCGR2A, FCGR2B, FCGR3A, FCGR3B, FIG4, FOLH1, FOXD4, FOXD4L1, FOXD4L3, FOXD4L4, FRAS1, FREM3, FRG2, FRG2B, FSHB, FXYD2, FXYD6, FXYD6-FXYD2, GALNT14, GAR1, GCSAML, GGT1, GKAP1, GLYAT, GOLGA6L4, GOLGA6L9, GOLGA8F, GOLGA8H, GOLGA8K, GOLGA8M, GOLGA8N, GOLGA8R, GPAT2, GPHRA, GPR20, GPR37L1, GPR39, GPR83, GPRIN2, GRAPL, GRIK1, GRIP1, GRK1, GRM4, GRXCR2, GSTA1, GSTA2, GSTCD, GSTT2, GSTT2B, GTF2H2, GUCY1A2, GZMA, GZMK, H1-10, H2BC18, H3C13, HCN1, HDAC4, HDAC9, HLA-DRA, HLA-DRB5, HMCES, HMGCS1, HMSD, HNRNPA1L2, HNRNPCL1, HOXC4, HOXC5, HOXC6, HOXC8, HSD3B1, HSPA6, HSPB8, HTR1A, ICOSLG, IFFO2, IGF1, IGSF5, IGSF9B, IKZF1, IL20RA, INSIG1, IQSEC3, IRAK1BP1, JAKMIP1, JUP, KCNC1, KCNIP1, KCNJ12, KCNJ8, KCNMB4, KIF26A, KIF27, KIFAP3, KIFC1, KLHL2, KLHL32, KLRB1, KMT2C, KRT14, KRT16, KRT17, KRT9, KRTAP10-1, KRTAP10-2, KRTAP10-3, KRTAP10-4, KRTAP10-5, KRTAP5-11, KSR2, LARGE1, LDLRAD4, LGALS9C, LGR6, LIMS1, LINGO2, LPCAT1, LRIT3, LRMDA, LRPAP1, LRRC37A3, LRRC66, LYLDT1, MAF, MAL, MAL2, MAPK11, MCF2L, MEDAG, MIF, MIMS1, MKI67, MMP7, MPPED2, MRE11, MRGPRX2, MRPL17, MTAP, MTX3, MUC5AC, MUCL1, MYO3B, MYOD1, MYOZ1, NAIP, NAP1L4, NAV2, NBPF6, NCOR2, NDUFAF4, NDUFS8, NKD2, NMNAT3, NOC4L, NOMO3, NPFFR2, NPIPA1, NPIPA8, NPIPB11, NPIPB13, NPIPB4, NPIPB5, NUDCD1, NUTM2A, NUTM2G, NWD1, OCA2, OLFM1, OR11H1, OR2A42, OR2A7, OR2AG2, OR2G2, OR2G3, OR2G6, OR2T2, OR2T3, OR2T5, OR4A47, OR4A5, OR4C13, OR4C46, OR4F17, OR4F3, OR4F5, OR4M1, OR4N2, OR4Q3, OR52B4, OR52K2, OR52L1, OR56A1, OR56A4, OR5D16, OR5W2, OR6S1, OTOP1, OTUD7A, PACRGL, PANK3, PARG, PCMTD2, PCTP, PDCD1, PDE1C, PDE4DIP, PDE9A, PDILT, PDXDC1, PFDN4, PGBD2, PGM5, PHF1, PHLDA2, PIAS2, PIP5K1B, PLD5, PLEKHM1, PLGLB1, PLGRKT, PLXNB2, PMM2, POLR2J2, POM121, POMZP3, POTEB, POTEB2, POTEC, POTED, POTEG, POTEJ, POTEM, PPP1R14C, PPP6R2, PRAMEF10, PRAMEF11, PRAMEF14, PRAMEF15, PRAMEF19, PRAMEF2, PRAMEF25, PRAMEF4, PRAMEF6, PRAMEF7, PRAMEF8, PRDM16, PRPF19, PRR23D2, PSG1, PSG11, PSG2, PSG3, PSG4, PSG6, PSG8, PSG9, PTGDR2, PTPN20, PTPN7, PTPRE, PXDN, RAB3C, RAB6C, RABGAP1L, RABL2A, RABL2B, RALB, RARB, RASGRP1, RBM33, RBMS3, RELN, RGPD1, RGPD2, RGPD3, RGPD5, RGPD6, RNASE4, RNF180, RNFT1, RNPC3, RPH3AL, RPIA, RPS15A, RPS6KA2, RPS6KB1, RRH, RTP5, RUBCNL, RUMY1, RUMY2, SCGB1C1, SDK1, SDR16C5, SERF1B, SERPINB8, SGCB, SGCD, SH3RF3, SHISA9, SHLD2, SIMC1, SIN3B, SLC12A7, SLC14A2, SLC1A1, SLC22A24, SLC22A25, SLC24A2, SLC26A9, SLC2A11, SLC2A9, SLC35D4, SLC35F4, SLC45A4, SLC4A10, SLC67A1, SLC6A18, SLC6A19, SLC6A3, SLC71A2, SLC9A3, SLC9B1, SLCO1B3, SLCO1C1, SLX1A, SLX1B, SMIM12, SMN2, SNRPD3, SNX29, SORCS3, SORD, SPAG11A, SPATA31A1, SPATA31A6, SPATA6L, SPDYE2B, SPHKAP, SPIDR, SPOCK1, SSBP1, ST3GAL1, ST8SIA5, STOML2, SUB1, SULT1A3, SULT1A4, SUMF1, SUPT3H, SYNGAP1, SYNPO2L, SYT15, TAF4, TAFA1, TAFA4, TAFA5, TAS2R3, TAS2R4, TAS2R5, TBC1D28, TBCD, TBX10, TBX20, TCAF2, TEKT4, TENM2, TERT, THBS4, THOC3, THSD7A, THSD7B, TIMM23B, TKTL2, TMEM109, TMEM114, TMEM123, TMEM132A, TMEM132D, TMEM179, TMEM182, TMEM192, TMEM255B, TMPRSS13, TNFAIP8, TP53TG3B, TP53TG3C, TPO, TPPP, TPTE2, TRABD2B, TRIM16, TRIM21, TRIM44, TRIM49, TRIM49B, TRIM49C, TRIM49D1, TRIM51, TRIM64B, TRIM64C, TRIM74, TRIM77, TRIP13, TRMT44, TRPM5, TSPAN11, TSPAN5, TSSC4, TTC28, UGT2B10, UGT2B28, UNC13B, UNC79, UNC93B1, USP17L10, USP17L11, USP17L12, USP17L13, USP17L15, USP17L17, USP17L18, USP17L19, USP17L20, USP17L21, USP17L22, USP17L24, USP17L25, USP17L26, USP17L27, USP17L28, USP17L29, USP17L30, USP17L5, USP53, USP7, WASHC2C, WEE2, XKR6, ZBTB16, ZCCHC9, ZDHHC11, ZDHHC11B, ZMAT4, ZMYND11, ZNF254, ZNF469, ZNF479, ZNF519, ZNF697, ZNF705A, ZNF705B, ZNF705G, ZNF717, ZNF83, ZNF98, ZNG1A, ZNG1B, ZNG1C, ZNG1E, ZNG1F, ZP1, ZSCAN25

Column: LSA-2021-01134_TableS2.xlsx-DAVID_Bottom5_susceptible-Unnamed_15
Genes (2416): A4GALT, AAAS, AACS, AARS1, ABCA13, ABCA2, ABCA7, ABCB10, ABCB9, ABCC1, ABCC4, ABCC6, ABCD4, ABCG2, ABHD14A, ABHD14A-ACY1, ABHD14B, ABHD15, ABHD16B, ABHD18, ABHD8, ABL2, ABRAXAS2, ACAD10, ACADS, ACAP3, ACER1, ACO2, ACOT12, ACOX1, ACP2, ACP7, ACSBG2, ACSF3, ACSS2, ACTL6A, ACTL6B, ACTN1, ACTR2, ACY1, ADAM11, ADAM15, ADAMTS10, ADAMTS2, ADAMTS6, ADAP1, ADAT3, ADCY3, ADD1, ADGRB2, ADGRE3, ADGRF3, ADM2, ADPRM, ADRB3, ADSS1, ADSS2, AEBP2, AGER, AGFG1, AGFG2, AGMAT, AGPAT1, AGPAT2, AGTRAP, AHCTF1, AHDC1, AKAP1, AKIRIN2, AKR7A2, AKR7A3, AKT1, ALDH16A1, ALDH18A1, ALDH6A1, ALDH8A1, ALDOA, ALG5, ALG6, ALKBH7, ALPI, ALPK3, ALYREF, AMIGO3, AMT, ANAPC11, ANAPC13, ANAPC2, ANGPTL4, ANGPTL6, ANGPTL8, ANKDD1A, ANKHD1, ANKHD1-EIF4EBP3, ANKRD11, ANKRD12, ANKRD13C, ANKRD24, ANKRD36, ANKRD44, ANKRD52, ANKRD54, ANKS1A, ANKS3, ANKZF1, ANO8, ANO9, ANP32E, ANTKMT, AOC2, AOC3, AP1B1, AP1M2, AP1S1, AP2A1, AP2S1, AP3D1, AP3S2, AP4S1, AP5B1, AP5S1, AP5Z1, APAF1, APC, APC2, APEH, APOF, APOLD1, APRT, AQP10, AREL1, ARF3, ARFGAP3, ARFGEF2, ARFRP1, ARHGAP12, ARHGAP45, ARHGDIA, ARHGEF10L, ARHGEF2, ARID3B, ARIH2, ARK2N, ARL1, ARL17A, ARL6IP4, ARL9, ARMC7, ARMH1, ARNT, ARPC1A, ARPC1B, ARPC5L, ARPIN, ARPIN-AP3S2, ARRDC1, ARRDC3, ARRDC5, ARSA, ARSG, ASAH2, ASB6, ASH1L, ASPHD1, ASPSCR1, ASXL1, ATCAY, ATG2A, ATG4D, ATP13A1, ATP2A1, ATP5F1D, ATP5MF, ATP5MF-PTCD1, ATP5MG, ATP5MK, ATP6V0A1, ATP6V1G3, ATPAF2, ATXN10, ATXN1L, ATXN2, AZU1, B3GNT3, B3GNT4, B3GNT8, B4GALT5, B4GAT1, BABAM2, BAD, BAIAP2, BAK1, BAX, BAZ1B, BBOF1, BCAN, BCKDHA, BCKDK, BCL11B, BCL2L1, BCL3, BCL7A, BCL7B, BCL7C, BEAN1, BFSP1, BHLHA15, BICD2, BICDL2, BIK, BLMH, BMP1, BNIPL, BPTF, BRAP, BRAT1, BRI3BP, BRICD5, BRME1, BRMS1, BRSK1, BRWD1, BSCL2, BSG, BST2, BSX, BTBD1, BTBD2, BUD31, BZW2, C11orf86, C12orf76, C14orf180, C15orf40, C16orf46, C16orf95, C16orf96, C17orf58, C18orf32, C19orf25, C19orf33, C19orf47, C19orf53, C19orf67, C1QTNF8, C1orf167, C1orf216, C1orf56, C2, C22orf15, C2CD2L, C2orf72, C4A, C5AR1, C5AR2, C6orf15, C8orf82, CA6, CAB39L, CABLES2, CABP1, CACNA1C, CACNA1H, CALCRL, CALHM1, CALHM2, CALHM3, CALM3, CALML4, CALR, CALU, CAMK2B, CAP1, CAPN1, CAPN2, CAPN3, CAPS2, CAPZA2, CAPZB, CARF, CARM1, CARNMT1, CASD1, CASKIN1, CASP9, CATIP, CATSPERD, CBARP, CBFA2T2, CBLC, CBS, CBX4, CC2D1A, CCAR1, CCDC122, CCDC134, CCDC136, CCDC14, CCDC159, CCDC183, CCDC28B, CCDC47, CCDC57, CCDC62, CCDC78, CCDC85C, CCDC88A, CCER1, CCNE1, CCNF, CCNJL, CCT6A, CD151, CD19, CD200, CD300LG, CD36, CD3D, CD3G, CD4, CD40, CD79B, CDC16, CDC25C, CDC27, CDC34, CDC42BPG, CDC42EP2, CDC42SE1, CDC42SE2, CDH1, CDH5, CDHR2, CDHR5, CDK1, CDK10, CDK12, CDK14, CDK17, CDK3, CDK5R2, CDK5RAP1, CDKN2D, CDR2, CDSN, CDT1, CEACAM16, CELA2B, CELF5, CELSR1, CENPA, CENPF, CENPL, CENPS, CENPS-CORT, CENPV, CENPX, CEP131, CEP152, CEP20, CEP290, CEP41, CEP70, CEP85L, CERS1, CFAP126, CFAP157, CFAP251, CFAP299, CFAP46, CFAP65, CFB, CFD, CFDP1, CFL1, CFLAR, CGB1, CGB2, CGB3, CGB5, CGB7, CGB8, CGN, CHAF1B, CHAMP1, CHCHD10, CHCHD2, CHCT1, CHD2, CHIC2, CHID1, CHKB, CHMP1A, CHRNA6, CHRND, CIAO3, CIB2, CIB3, CIB4, CILP, CIMAP1B, CIMAP2, CIMIP2A, CIMIP2C, CINP, CIRBP, CISD1, CITED4, CKLF-CMTM1, CLCC1, CLCN7, CLDN15, CLDN16, CLDN4, CLDN6, CLDN9, CLEC17A, CLEC4C, CLIC1, CLIP2, CLK3, CLOCK, CLPP, CLPX, CLSPN, CLUH, CMIP, CMTM1, CMTM2, CMTM3, CMTM4, CNBD2, CNBP, CNN2, CNNM2, CNOT1, CNPY2, COA4, COG4, COL13A1, COL5A3, COLGALT1, COMMD7, COMP, COPS2, COPS6, COPS7A, COQ10A, COQ6, CORO7, CORO7-PAM16, CORT, COX19, COX20, COX4I2, COX5A, COX6B2, CPA1, CPA5, CPSF4, CPT1B, CPT1C, CPTP, CRABP2, CRACR2B, CRAMP1, CRAT, CREB3L3, CREB3L4, CRHBP, CRIP1, CRIP2, CRK, CRKL, CRTC1, CRTC2, CRTC3, CRY2, CRYBA2, CRYBA4, CRYBB1, CS, CSDC2, CSE1L, CSF1R, CSKMT, CSNK1G1, CSNK1G2, CTAGE9, CTDSP1, CTF1, CTNS, CTPS1, CTRL, CTSD, CTSK, CTSS, CTU2, CUBN, CUL2, CYB5B, CYBA, CYC1, CYP4F22, CYSRT1, CYTH2, CYTH3, DACT3, DAG1, DAGLB, DAND5, DAP3, DAPK3, DARS2, DAZAP1, DBF4B, DBN1, DBNDD2, DCAF1, DCAF15, DCAF6, DCAKD, DCDC2B, DCST1, DCST2, DCXR, DDA1, DDB2, DDI2, DDN, DDRGK1, DDX19A, DDX19B, DDX21, DDX27, DDX42, DDX47, DDX50, DEFB115, DEFB116, DEGS2, DENND4B, DENND5A, DENND6A, DENR, DERL3, DES, DFFA, DGAT1, DGKQ, DHDH, DHX34, DHX37, DHX57, DIABLO, DIPK1B, DIRAS1, DKK4, DLC1, DMAC2, DMAC2L, DMKN, DMPK, DMRT1, DMWD, DNAAF2, DNAAF8, DNAJA3, DNAJB2, DNAJC16, DNAJC18, DNAJC27, DNAJC28, DNAJC4, DNAJC9, DNASE1L2, DNMT3B, DNPEP, DOC2A, DOCK6, DOLK, DOLPP1, DOT1L, DPAGT1, DPEP1, DPF1, DPM2, DPP7, DPP9, DPYSL5, DRC2, DRC3, DRC8, DRD4, DSTN, DUS1L, DUS3L, DUSP18, DUSP26, DUSP7, DVL1, DXO, DYNC2I2, DYNLT2B, E4F1, EAPP, EBI3, ECD, ECEL1, ECHDC2, ECSCR, EDC4, EDEM2, EDNRB, EEF2, EEIG1, EFCAB13, EFCAB9, EFNA3, EFNA4, EFR3B, EGFL7, EGFL8, EHD1, EHMT1, EIF1, EIF2B3, EIF3B, EIF3CL, EIF3G, EIF3I, EIF3L, EIF4EBP1, EIF4H, EIF5, ELANE, ELAVL1, ELN, ELOA, ELOB, ELP4, ELP6, EMC6, EML2, EMP1, EMP3, ENDOG, ENPP3, ENTPD1, ENTPD2, ENTPD5, ENTPD8, EP300, EP400, EPCAM, EPOR, EPS15L1, EPS8, EPYC, ERBB2, ERBB3, ERC1, ERCC1, ERGIC1, ERI3, ERICH4, ERO1A, ERRFI1, ERVFRD-1, ESPN, ESRP1, ESRP2, ESRRA, ESYT3, ETV5, EVPLL, EXD1, EXD3, EXOC7, EXOSC2, EXOSC4, EXOSC5, EXOSC8, EXTL3, EYA4, F12, F2R, FABP6, FAF2, FAIM, FAM149B1, FAM161B, FAM174C, FAM186A, FAM220A, FAM222A, FAM32A, FAM53C, FAM78A, FARP2, FARSA, FARSB, FASN, FASTKD5, FBF1, FBLIM1, FBN2, FBN3, FBRS, FBXL16, FBXL17, FBXL18, FBXL19, FBXL20, FBXL22, FBXL6, FBXO24, FBXO27, FBXO31, FBXO36, FBXO46, FBXO47, FBXW11, FBXW7, FCF1, FCSK, FDX2, FEM1A, FERD3L, FES, FEV, FEZ1, FFAR2, FGB, FGD6, FGF22, FGFR4, FIMP1, FIP1L1, FIS1, FITM2, FKBP11, FKBP2, FKBP5, FLNC, FLOT1, FLT3LG, FNDC4, FOSB, FOXD4L5, FOXH1, FOXJ1, FOXRED2, FREY1, FSBP, FSCN1, FSTL3, FTL, FTSJ3, FUBP3, FUCA1, FURIN, FUT7, FZD3, FZR1, G6PC1, GABBR2, GABPB2, GADD45GIP1, GAK, GALE, GALK1, GALK2, GALNS, GALP, GALR3, GAMT, GANAB, GANC, GAPVD1, GARIN5B, GARNL3, GARRE1, GART, GAS2L1, GAST, GCAT, GCDH, GCK, GCKR, GCSH, GDAP1L1, GDF1, GDF15, GEMIN6, GET4, GFER, GFRA3, GFY, GGT7, GIGYF1, GIP, GIPC3, GIPR, GJA9, GJC1, GLB1L, GLG1, GLI4, GLIPR1L1, GLIPR1L2, GLIS2, GMIP, GMPPB, GMPS, GNA11, GNA13, GNA15, GNAT3, GNB2, GNG3, GNG8, GNGT1, GOLGA1, GOLGA8O, GOLM2, GOLPH3L, GON4L, GPAA1, GPATCH8, GPI, GPR107, GPR132, GPR137, GPR37L1, GPR4, GPRC5A, GPRC5B, GPRC5D, GPS1, GPSM3, GPT, GRAMD1A, GRB7, GRIA4, GRID2IP, GRIN1, GRIN2D, GRIN3B, GRK6, GRM4, GRWD1, GSDMB, GSPT1, GSR, GSTO1, GSTO2, GSX2, GTF2B, GTF2E2, GTF2F1, GTF2IRD1, GTPBP3, GTSE1, GUSB, GYS1, GZMM, H1-0, H2AX, H2AZ2, H3-3A, H3-3B, HADHB, HAGHL, HAP1, HAPSTR1, HAX1, HBA1, HBA2, HBM, HBQ1, HBZ, HCAR1, HCAR3, HCFC1R1, HCN2, HDAC10, HDDC3, HEATR5A, HECTD1, HECTD4, HERC4, HEYL, HGH1, HHEX, HIC2, HINFP, HINT1, HIP1, HIPK4, HIRIP3, HK1, HKDC1, HLCS, HMBS, HMG20B, HMGCL, HMGXB3, HNF4A, HNRNPF, HNRNPUL2, HOMER2, HORMAD1, HORMAD2, HOXB13, HOXB7, HOXB9, HP1BP3, HPCAL4, HPD, HPDL, HPN, HRAS, HS2ST1, HSD3B7, HSF1, HSH2D, HSPA1A, HSPA1B, HSPA1L, HSPA5, HTR2B, HTR6, HTT, HUS1, HYCC2, HYOU1, IBTK, ICAM2, ICAM3, ICAM5, IDE, IDUA, IER2, IER3, IFI30, IFITM10, IFNGR2, IFT172, IFT25, IFT52, IFT74, IFT81, IGDCC3, IGDCC4, IGF2BP1, IGF2BP2, IGHMBP2, IGSF21, IKBIP, IKZF2, IKZF3, IKZF4, IL11, IL12RB1, IL15RA, IL17C, IL21, IL23A, IL27RA, IL2RA, IL31, INO80D, INO80E, INSL3, INTS11, INTS5, IP6K1, IP6K3, IPCEF1, IPMK, IPO7, IPPK, IQCC, IQCK, IQGAP1, IREB2, IRF7, ISG20L2, IST1, ISY1, ISY1-RAB43, ITGA8, ITGB3, ITGB4, ITPR3, ITPRIP, IZUMO4, JAK3, JHY, JMJD6, JMJD8, JPT1, JPT2, JTB, JUP, KANK2, KANK3, KASH5, KAT5, KAT8, KAZALD1, KBTBD13, KCNA7, KCNB1, KCNE3, KCNJ12, KCNJ14, KCNJ16, KCNJ2, KCNJ4, KCNK4, KCNN3, KCNQ4, KCTD13, KCTD19, KCTD5, KCTD7, KDELR1, KDELR2, KDELR3, KDM2A, KDM2B, KDM3B, KDM4C, KDM5B, KEAP1, KHDC4, KIAA1549, KIDINS220, KIF11, KIF17, KIF1C, KIFBP, KLF10, KLF2, KLHDC7B, KLHL1, KLHL20, KLHL22, KLHL29, KLHL5, KLHL7, KMT5C, KNTC1, KPNA2, KPNA6, KPNA7, KREMEN2, KRI1, KRT18, KRT8, KRTAP5-6, KRTCAP3, KRTDAP, L2HGDH, LACC1, LAG3, LAMA5, LAMB2, LARGE2, LARP1B, LARP4, LARP6, LARP7, LASP1, LAT, LAT2, LATS1, LBHD1, LCAT, LCN10, LCN15, LCN6, LCN8, LDLR, LDLRAD1, LEFTY2, LFNG, LGI3, LHB, LIMD1, LIME1, LIMK1, LIN52, LIPG, LMF2, LMLN, LMNTD2, LMTK1, LMTK2, LMTK3, LONP1, LPAR2, LPGAT1, LRCH4, LRFN4, LRP5, LRRC14, LRRC19, LRRC24, LRRC26, LRRC36, LRRC37A2, LRRC3C, LRRC42, LRRC43, LRRC45, LRRC49, LRRC56, LRRN4CL, LSM14A, LSM2, LSM4, LSP1, LSS, LTBP1, LUC7L, LUZP2, LY6E, LY6L, LYL1, LYPLA2, LYRM7, LYSMD1, LZTS3, MADCAM1, MADD, MAF1, MAFG, MALRD1, MAN1B1, MAN2A2, MAP2K2, MAP2K3, MAP3K8, MAP4, MAP4K2, MAP7, MAP7D1, MAPK12, MAPK1IP1L, MAPK8IP1, MAPK8IP2, MAPK8IP3, MARCHF2, MARF1, MAST3, MAU2, MAVS, MBNL1, MBTD1, MCAT, MCM3AP, MCM4, MCM5, MCM7, MDH2, MED1, MED13, MED15, MED16, MED26, MEGF9, MEIOSIN, MEN1, MEPCE, MESP1, METRN, METTL16, METTL23, METTL25B, METTL27, METTL4, MFSD11, MFSD12, MFSD2A, MGARP, MGAT5B, MGRN1, MICAL2, MICOS10, MIDEAS, MIDN, MIEN1, MIGA1, MIGA2, MIOX, MISO1, MISP, MISP3, MKNK2, MLEC, MLF2, MLLT1, MLLT10, MLLT11, MLST8, MLXIP, MMEL1, MMP11, MMP17, MMP25, MOB1A, MOB3A, MOGAT1, MOGAT3, MORC3, MOSPD3, MPC2, MPP2, MPP3, MRAS, MRGPRD, MRGPRF, MRI1, MROH1, MROH8, MRPL23, MRPL34, MRPL38, MRPL47, MRPL48, MRPS2, MRRF, MSANTD1, MSH2, MSH5, MSI1, MST1, MSTO1, MTA1, MTA3, MTCL3, MTDH, MTFMT, MTHFD1, MTHFD2, MTHFR, MTMR3, MTREX, MUC22, MUC4, MUC5AC, MUC5B, MUTYH, MVB12A, MVD, MXI1, MXRA7, MXRA8, MYADML2, MYCBP, MYCL, MYG1, MYH11, MYL10, MYL4, MYO10, MYO1C, MYO1F, MYO6, MYPN, MZB1, N4BP2, N4BP3, NAA20, NABP2, NACC1, NADK, NAGLU, NALF1, NANOG, NANOGNB, NANOS3, NAPA, NAT16, NAXD, NBEAL1, NBPF20, NCAM2, NCAPH2, NCLN, NCMAP, NCOA5, NCOA6, NCR3LG1, NDC80, NDE1, NDOR1, NDRG4, NDUFAF8, NDUFB10, NDUFB3, NDUFB5, NDUFC1, NDUFS1, NDUFS7, NECAP2, NEK6, NELFB, NELFE, NES, NEURL1, NEUROD2, NFAT5, NFATC1, NFATC2IP, NFATC3, NFIB, NFIC, NGRN, NHERF2, NHP2, NIBAN1, NIBAN3, NICN1, NIPAL3, NISCH, NKAIN1, NKD1, NKX2-5, NLRP1, NME1, NME1-NME2, NME2, NMRK1, NMRK2, NMT1, NMU, NOB1, NOL4L, NOL9, NOTCH4, NOTUM, NOXA1, NOXO1, NPAS4, NPB, NPDC1, NPIPB5, NPIPB6, NPPC, NPW, NQO1, NQO2, NR1H3, NR6A1, NRARP, NRBP1, NRF1, NRN1L, NSD1, NSF, NSMF, NSRP1, NT5C, NT5C1A, NT5C2, NT5DC2, NTF4, NTHL1, NUCB1, NUCB2, NUDT16L1, NUDT4, NUFIP1, NUMB, NUP107, NUP133, NUP188, NUP43, NUPR2, NUTF2, NWD1, NXF1, NXNL1, NYAP1, NYAP2, OAZ2, OCM2, ODAD1, OGDH, OGFOD2, OLA1, OLFM2, OLFML2A, OPLAH, OPN1SW, OR10A2, OR10A4, OR10A5, OR11H12, OR13C8, OR13C9, OR2A4, OR2K2, OR6A2, OR7C2, ORAI3, ORMDL3, OSR2, OVOL1, P2RX5, P2RY11, P4HA2, P4HB, PA2G4, PABPC1, PABPC4, PACSIN1, PACSIN3, PAICS, PAIP2, PALM, PALM3, PAM16, PAN2, PANK2, PANX2, PAPOLB, PAQR4, PARD6B, PARK7, PARS2, PAX2, PBRM1, PBX2, PBX4, PC, PCBP1, PCBP3, PCBP4, PCCB, PCDH10, PCDH9, PCGF6, PCMT1, PCNA, PCNP, PCNX3, PCOLCE, PCSK4, PCYT1A, PCYT2, PDAP1, PDCD11, PDCD2L, PDCD7, PDCL2, PDCL3, PDE6A, PDGFA, PDGFRB, PDLIM4, PDPK1, PEDS1, PEDS1-UBE2V1, PES1, PEX11A, PEX14, PEX16, PFKFB3, PFN3, PGAP3, PGLS, PGLYRP2, PGM2L1, PGP, PGPEP1, PHF2, PHF20, PHF5A, PHKG1, PHLDB1, PHRF1, PHYHD1, PHYHIP, PIANP, PIAS1, PIBF1, PICK1, PIDD1, PIERCE1, PIEZO1, PIGL, PIGT, PIGV, PIH1D1, PIK3C2A, PIK3CB, PIK3CD, PIK3R2, PIK3R5, PIP5K1A, PITHD1, PITPNM2, PIWIL3, PKIA, PKMYT1, PKN3, PKNOX1, PKP3, PLA2G15, PLA2G1B, PLBD2, PLCB3, PLCG2, PLD3, PLEKHA5, PLEKHG4, PLEKHG5, PLEKHG6, PLEKHM2, PLEKHM3, PLEKHO1, PLIN1, PLIN3, PLN, PLOD3, PLPP1, PLPP7, PLPPR2, PLPPR3, PLRG1, PLVAP, PLXDC1, PLXND1, PMM1, PNKD, PNMT, PNPLA2, PNPLA7, PNPT1, PODNL1, POGZ, POLA2, POLB, POLE2, POLR1G, POLR2E, POLR2F, POLR2G, POLR2L, POLR3H, POLRMT, POMC, POR, POU6F1, PPAN, PPAN-P2RY11, PPIA, PPIB, PPIE, PPIL4, PPM1B, PPM1E, PPM1G, PPM1K, PPM1N, PPP1R13L, PPP1R14A, PPP1R14B, PPP1R14D, PPP1R16A, PPP1R1B, PPP1R26, PPP1R35, PPP1R3C, PPP3CB, PPP4C, PPP6R3, PPT1, PPT2, PRAC1, PRDM12, PRDX5, PRKAG1, PRKAR2A, PRKD2, PRKDC, PROB1, PROCR, PRORP, PRPF3, PRPSAP1, PRR11, PRR14, PRR22, PRR29, PRR7, PRRG4, PRRT1, PRRX2, PRSS12, PRSS21, PRSS27, PRSS33, PRSS36, PRSS53, PRSS56, PRSS57, PRSS8, PRTN3, PRUNE1, PRXL2B, PSAP, PSEN1, PSKH1, PSMA6, PSMA8, PSMB10, PSMB2, PSMC6, PSMD1, PSMD12, PSMD4, PSMG1, PSPH, PSPN, PTBP1, PTBP3, PTCD1, PTCH2, PTDSS2, PTEN, PTGIR, PTH2, PTMS, PTP4A2, PTPA, PTPN12, PTPN14, PTPN23, PTPN9, PTPRA, PTPRF, PTPRN, PTRH1, PTX4, PUM1, PUS1, PUS7, PUSL1, PWWP3A, PYCR2, PYGM, QARS1, QPCTL, QRICH1, QRICH2, QRSL1, QSOX1, QTRT1, R3HDM2, R3HDML, RAB11B, RAB11FIP4, RAB11FIP5, RAB13, RAB20, RAB26, RAB3D, RAB42, RAB43, RAB6A, RAB8A, RABEP2, RABGEF1, RAC3, RAD18, RAD23A, RAD54B, RAD54L2, RADIL, RALA, RAMAC, RAP1A, RAP2B, RASGRP2, RASGRP4, RASL10A, RASL12, RASSF7, RAVER1, RBBP8NL, RBL1, RBM18, RBM34, RBM39, RBM47, RBM5, RBM6, RBX1, RCCD1, RCE1, RCOR1, RDH8, RECQL4, REEP3, REEP6, RELA, RERE, RESP18, RFC1, RFC2, RFNG, RFX1, RFX2, RFX4, RGL3, RGMA, RGS18, RGS7, RHBDL1, RHBDL2, RHOA, RHOD, RHOF, RHOT2, RHOV, RIN1, RIN2, RINT1, RIPK1, RIPPLY3, RLN3, RMND5B, RNASEH2C, RNF111, RNF122, RNF123, RNF126, RNF151, RNF157, RNF166, RNF186, RNF208, RNF224, RNF225, RNF38, RNF41, RNF44, RNF5, RNF8, RNH1, ROPN1, RPH3A, RPL11, RPL13A, RPL17, RPL17-C18orf32, RPL18A, RPL23, RPL28, RPL29, RPL3, RPL35, RPL3L, RPLP2, RPP25, RPRD2, RPS11, RPS15, RPS2, RPS21, RPS26, RPS27, RPS5, RPS6KA5, RRAGC, RRM1, RSL1D1, RSRC2, RTEL1, RTN2, RTN4RL1, RUVBL2, RXFP2, RXFP4, RXYLT1, RYR1, S100A14, S100A16, S100A2, S100A3, S100A4, S100A5, S100A6, S100Z, S1PR4, S1PR5, SACK1A, SACM1L, SAMD1, SAMHD1, SAP25, SAP30BP, SAPCD1, SAPCD2, SASS6, SBF1, SBK1, SBK2, SBK3, SCAMP4, SCAMP5, SCAND1, SCAP, SCARB1, SCD5, SCG3, SCN1B, SCN4A, SCNN1A, SCNN1D, SCT, SDE2, SDHC, SDS, SDSL, SEC14L1, SEC31A, SELENOI, SELENOO, SEMA3A, SEMA3F, SEMA6C, SENP6, SERPINE1, SERPINF1, SERPINF2, SESN3, SET, SETD1A, SETD1B, SETD6, SEZ6L2, SF1, SF3B1, SF3B3, SFMBT1, SFN, SFTPC, SGK2, SGSM2, SGTA, SH2D5, SH2D7, SH3BP2, SH3GLB2, SH3PXD2B, SH3TC2, SHARPIN, SHD, SHFL, SHISAL2B, SHMT1, SHPK, SIGIRR, SIM2, SIN3A, SIPA1, SIRT1, SIRT4, SIRT6, SIRT7, SIVA1, SIX5, SKA2, SKAP1, SKIC2, SKIDA1, SLC11A1, SLC12A4, SLC16A10, SLC16A5, SLC16A8, SLC17A5, SLC17A7, SLC23A1, SLC25A20, SLC25A3, SLC25A33, SLC25A34, SLC25A42, SLC26A1, SLC26A2, SLC27A1, SLC27A5, SLC28A1, SLC29A2, SLC2A14, SLC2A4RG, SLC2A7, SLC33A1, SLC33A2, SLC34A1, SLC34A2, SLC34A3, SLC35A3, SLC35E3, SLC35E4, SLC35F2, SLC35F6, SLC37A4, SLC38A10, SLC39A1, SLC39A3, SLC39A5, SLC44A2, SLC4A5, SLC4A7, SLC51A, SLC51B, SLC52A1, SLC52A2, SLC5A5, SLC66A1, SLC6A15, SLC6A4, SLC6A6, SLC71A1, SLC8B1, SLC9A5, SLFNL1, SLTM, SMAD7, SMARCA4, SMARCB1, SMARCC1, SMCR8, SMG8, SMIM13, SMIM14, SMIM18, SMIM24, SMIM7, SMYD4, SNAI3, SNAP29, SNF8, SNRNP40, SNRNP70, SNRPD2, SNTA1, SNTB1, SNX1, SNX22, SNX6, SNX8, SOCS4, SOS1, SOS2, SOX6, SP1, SP7, SPACDR, SPAG9, SPATA13, SPATA17, SPATA21, SPATA24, SPATA2L, SPATA33, SPATC1, SPATC1L, SPATS2L, SPC24, SPDYC, SPEN, SPG21, SPG7, SPHK1, SPIC, SPINT1, SPINT2, SPMIP3, SPNS1, SPNS3, SPOCD1, SPOUT1, SPPL2A, SPPL3, SPSB1, SPZ1, SREBF2, SREK1IP1, SRGAP1, SRGN, SRL, SRP72, SRR, SRRM1, SRRM2, SRRM3, SRSF11, SRSF2, SSC5D, SSH2, SSNA1, SSR2, SSTR5, ST3GAL2, STAB1, STAG1, STARD3, STAT2, STIMATE, STIMATE-MUSTN1, STK10, STK11, STK16, STK3, STOX1, STPG1, STPG3, STRADA, STUB1, STX10, STX5, STXBP1, STXBP3, STYXL1, SUGP1, SUMF2, SUMO2, SUN1, SUPT20H, SUPT3H, SUSD1, SUSD5, SVEP1, SVOP, SVOPL, SWSAP1, SYCE2, SYCE3, SYDE2, SYNDIG1, SYNE2, SYNGR1, SYNGR3, SYNGR4, SYS1, SYT12, SYT8, SYVN1, SZRD1, TAB1, TACC1, TAF12, TAF2, TAF4B, TAF5, TAF6L, TAOK1, TAOK2, TAOK3, TAS1R3, TAX1BP3, TBC1D13, TBC1D2B, TBC1D31, TBC1D4, TBL2, TBL3, TBX6, TBXA2R, TCAF1, TCAP, TCN2, TCP11, TCTA, TCTN3, TECPR1, TEDC1, TEF, TEKTIP1, TELO2, TEN1, TENM3, TEPSIN, TERF2, TES, TET1, TEX15, TEX22, TEX46, TFAP2C, TFAP4, TFCP2, TFR2, TGIF1, THAP1, THAP10, THOC6, THOP1, THRAP3, TICAM1, TIGD6, TIMM29, TIMM44, TIPARP, TIPE2, TLCD2, TLCD3B, TLDC2, TLE6, TLK1, TLX1, TM4SF1, TM4SF18, TM4SF19, TMCC1, TMCO4, TMEM120B, TMEM121, TMEM141, TMEM143, TMEM150B, TMEM161A, TMEM170A, TMEM175, TMEM179, TMEM179B, TMEM190, TMEM201, TMEM205, TMEM207, TMEM210, TMEM213, TMEM217, TMEM219, TMEM220, TMEM221, TMEM223, TMEM230, TMEM234, TMEM236, TMEM238, TMEM259, TMEM270, TMEM35B, TMEM50B, TMEM53, TMEM59, TMEM82, TMEM92, TMIGD2, TMOD4, TMPO, TMTC3, TNFAIP2, TNFRSF12A, TNFRSF1A, TNFRSF25, TNFRSF6B, TNK2, TNNI2, TNNT3, TNRC18, TOB2, TOE1, TOM1L2, TOMM20, TOP1MT, TOP3A, TOP6BL, TOR2A, TOR4A, TP53BP1, TP53BP2, TP53I13, TP53TG3D, TP53TG5, TPCN1, TPD52L2, TPGS1, TPM4, TPRN, TPSAB1, TPSG1, TPX2, TRABD, TRAF7, TRAM1, TRAPPC3, TRDMT1, TREH, TRIM2, TRIM37, TRIM43, TRIM47, TRIM56, TRIM65, TRIOBP, TRIT1, TRMT1, TRMT112, TRMU, TRNAU1AP, TRPA1, TRPC3, TRPM1, TRPM7, TSC22D4, TSG101, TSKS, TSNAX, TSPAN13, TSPAN16, TSPAN4, TSPO, TSR1, TTC16, TTC22, TTC34, TTC4, TTC9C, TTLL1, TTLL12, TTLL13, TTLL6, TUBA4A, TUBB4B, TUBGCP6, TULP2, TWIST1, TXLNA, TXN2, TXNDC11, TYK2, TYMP, UAP1L1, UBA2, UBALD1, UBALD2, UBAP1L, UBAP2L, UBB, UBC, UBE2D1, UBE2G1, UBE2J2, UBE2K, UBE2O, UBE2R2, UBE2V1, UBE2W, UBE2Z, UBE4A, UBN2, UBOX5, UBR5, UBTD2, UBXN1, UBXN7, UEVLD, UIMC1, ULK1, UNC119B, UNC13C, UNC13D, UNC45A, UNK, UPF1, UPF2, UPF3A, UQCC2, UQCC3, UQCC5, USP13, USP19, USP3, USP32, USP37, USP54, VARS1, VASN, VDAC3, VEGFB, VGF, VIL1, VKORC1, VKORC1L1, VPS11, VPS13D, VPS18, VPS26A, VPS45, VPS72, VPS9D1, VSX2, VWA7, WASF2, WBP2, WDR12, WDR19, WDR24, WDR38, WDR47, WDR81, WDR87, WDR89, WDR90, WDR93, WDR97, WDTC1, WFDC1, WFDC2, WHR1, WNT1, WNT10A, WNT10B, WNT3, WNT6, WTIP, XPNPEP1, XPNPEP3, XPO6, YAE1, YES1, YIF1B, YIPF2, YIPF4, YJU2, YJU2B, YKT6, ZBTB11, ZBTB17, ZBTB3, ZBTB42, ZBTB46, ZBTB8A, ZBTB8B, ZC2HC1A, ZC3H12D, ZC3H7A, ZC3H7B, ZCCHC17, ZCCHC9, ZCWPW1, ZDHHC12, ZDHHC18, ZDHHC19, ZER1, ZFP3, ZFP41, ZFYVE19, ZFYVE9, ZG16B, ZGLP1, ZGPAT, ZGRF1, ZIC2, ZIC5, ZKSCAN1, ZMIZ2, ZMYM4, ZMYM5, ZMYM6, ZNF101, ZNF132, ZNF143, ZNF180, ZNF217, ZNF276, ZNF3, ZNF324, ZNF324B, ZNF346, ZNF354C, ZNF394, ZNF444, ZNF446, ZNF513, ZNF541, ZNF561, ZNF562, ZNF57, ZNF579, ZNF584, ZNF598, ZNF609, ZNF618, ZNF687, ZNF689, ZNF696, ZNF736, ZNF77, ZNF774, ZNF787, ZNF789, ZNF804A, ZNF821, ZNF839, ZNFX1, ZNHIT1, ZNRF4, ZPBP2, ZSCAN21, ZSWIM4, ZSWIM5, ZYG11A, ZYG11B
